Paper: PMC7987008 (part 2 of 2)
Source: Rummagene, which extracts columns of genes from supplementary tables. Genes are given as human symbols even where the study used another organism, and not in the table's order.

Column: media-6.xlsx-4-MERS-CoV_interactors-Unnamed_2
Genes (368): MMS22L, DYM, TFB2M, REEP5, DERL3, TMEM41A, THRAP3, TM9SF1, UQCRH, SLIT2, FADS2, ADCY3, IDH3A, SLC33A2, DHRS7B, SLC46A1, TPRA1, SAMM50, EXOC8, VMA12, OS9, GUF1, TLCD1, SV2A, BAG2, NDFIP2, MRPL47, ALG8, CHCHD3, DNAJC11, MFSD11, TMEM33, ATP1B1, ARV1, AAAS, MED12, RP2, DOLK, MT-ND4, SYS1, SLC38A10, PEX19, RFT1, WDR75, TOMM22, INTS2, TMEM147, SRD5A3, RNF5, MTCH1, ARFGEF1, ATP13A3, FBXW9, TMEM126A, SLC25A6, RINT1, TSPAN15, TPCN2, MDN1, STK17B, SLC2A1, TCTN3, TEX264, ST7, CERS6, NPC1, MTCH2, PYCR2, HMGCR, XPO4, FASTKD3, TRAF7, IQGAP3, OBI1, SLC25A17, SPECC1L, SNRPE, ERLEC1, LEMD2, MT-CO2, UGT8, SLC7A8, MBOAT2, NEK7, GBF1, GCDH, AUP1, CLPTM1L, PTPN1, ERLIN1, GET1, KTN1, ATP5PB, RPN2, POMT2, ABCB10, HSDL1, ROBO1, ATP5F1C, CLCN3, NR2F2, DIPK1B, FZD7, BIRC6, SLC4A2, CRELD1, NPLOC4, ATP5MC3, NEFL, LPCAT1, TMEM106C, TMEM181, SLC25A1, XPR1, NR3C1, CERS5, CMTM4, ATP2A2, INTS12, APOB, UGGT1, SLC1A5, NUP133, ATP13A1, PJA2, NOP9, TMEM208, RIC8A, CIAO2B, ATP2C1, VMP1, SYVN1, SLC25A5, COG6, SPNS1, TRIP13, TOR1A, GIPC1, TAOK2, XPOT, PEX3, SLC6A15, SACM1L, MSH6, DOCK7, RDX, TMEM39B, OXA1L, STK33, ORC4, TNPO1, FAM91A1, COX16, ERLIN2, PWP1, CANX, SLC25A22, CAV1, NUP107, CDC20, ELOVL4, ATXN10, CAND2, AP2M1, YES1, ORMDL3, ACOT9, STEAP3, ACSL1, TECR, PPFIBP1, SLC7A6, MAP1B, SLC10A7, SLC41A2, MICOS13, HSD17B12, ATP5PO, RTN4, STAU1, NBAS, RPL10A, SF3A1, EIF2B5, ARL2BP, CERS1, NRM, XPO1, DNAJB1, NDUFAF4, MT-ND1, OCA2, CHRNA5, CHID1, AKAP8L, RIPK4, ABCD1, PIGT, PTDSS2, PIGU, EMC3, SLC25A21, ATG9A, MSMO1, NDUFB10, EIF5B, PAG1, ERAL1, STARD3NL, TM9SF2, TMX3, AGPAT2, MIMS1, KDELR1, PIK3R4, F2RL1, TMEM223, DNAJB12, RER1, SLC39A10, IMMT, BRAT1, MFN2, ABCB8, DSG2, BTAF1, TONSL, SF3B1, THEM6, DHCR7, ATRIP, MGST3, DNM2, PREB, AAR2, PIK3C3, APH1A, PIGG, PPP6R3, MGAT2, WFS1, EI24, FIS1, TRAM1, CCPG1, TOP1, DIPK2A, COA1, ITPA, DNAJC16, TUBB2B, GUSB, SLC25A13, SDHB, SLC25A10, YIPF3, ATM, POMT1, SLC19A2, DDX20, TMEM41B, SLC9D1, RRP12, KIF11, TMEM11, STT3B, EDEM3, SLC4A10, NT5DC2, NOM1, SLC25A11, WDR18, EVI5L, HTT, COX15, THADA, AMFR, IVNS1ABP, CD81, USP24, SGPP1, TMEM9, TMEM165, SLC5A3, NUP205, DHX15, GLMN, SLC7A2, FADS3, SCAMP1, LAMB1, DERL2, CLGN, SLC20A1, TARS2, RPLP1, DDX23, RFC3, MON2, TMEM106B, RNF128, CLCN5, RMND1, LMBR1, PDK3, CAMK2D, OPA1, SEL1L, HADHA, AGPAT3, TOM1, WNT10B, APLP2, SLC75A1, ZDBF2, TMEM109, ABCB7, SLC12A2, MLF2, MTX2, B3GAT3, CLPTM1, ENPP1, STRN3, EXOC2, ZW10, LRP4, MAN2A2, HNRNPR, EXOC5, ALG3, RAF1, SLC25A19, DERL1, LPCAT3, CHERP, RANBP3, SLC7A5, USP30, ATP6V0D1, PAQR3, M6PR, LTV1, COG7, DPAGT1, SFXN5, CHPF, EXOC1, WRNIP1, FADS1, MCCC2, RAB34, SLC67A1, PON2, TBC1D15, GNAS, LAPTM4A, ELOVL5, SLC39A6, TP53I11, EXOC7, IPO11, NPEPPS, RNF139, SLC25A33, RBM25, CDIPT, ERGIC1

Column: media-6.xlsx-5-hCoV-OC43_interactors-Unnamed_2
Genes (478): STARD3NL, JTB, PPFIBP1, EXOC1, DDOST, HEATR3, SLC7A5, NUP160, ROMO1, TIMM23, ALG10, VPS8, SLC25A10, USP24, GID8, COG8, RNF170, ATP5F1C, INTS1, NUP188, AGPAT5, ATP5MC3, CHCHD3, COG6, TBC1D15, SMPD4, XPO6, TMT1A, FRRS1, SLC7A8, TCTN3, MTCH2, PEAK1, TLCD3A, NDUFB8, SLC38A1, SLIT2, SEC61A2, NDUFS3, FANCD2, TOR1A, TARBP1, RAB34, APH1A, SLC39A14, ENPP1, OTULINL, ZMYM1, APOB, SEL1L, RMND1, GALNT2, SEC61A1, F2RL1, PIGU, NCAPD2, GBF1, DERL1, SLC33A2, EVI5L, CDIPT, NTPCR, GPR155, TMEM147, UBIAD1, HM13, DERL3, EXOC5, COG2, SORT1, EVI5, DCP2, SYS1, ITPA, SRD5A3, KDELR3, VMA12, COG5, ALG3, ATM, SCD5, ATP6V0D1, MTOR, TONSL, SLC25A1, ATP13A1, ATP5PF, PON2, RAB9A, SLC6A15, MMS19, RPN1, ANO10, AGPAT4, ATF6, RNF213, IPO4, NCAPD3, NCLN, TAF10, POMT2, TARS2, RNF128, UGGT1, NDUFS1, CERS1, COPG1, ACAD9, SURF4, NT5DC2, AUP1, ABCD3, ADCY3, UQCR10, MAD2L1, COX15, VKORC1, CYC1, SYVN1, TMEM165, PIGO, EI24, GK, TPRA1, SLC30A7, GET1, TMEM161A, ACSL1, VAC14, SLC66A2, RNF5, GUSB, POMT1, PIGM, TMEM181, SLC35F5, NOM1, TMEM126A, TMEM208, IPO7, SAMM50, TTC27, TM9SF3, TMEM209, VPS51, ADAMTS1, FAR1, PTDSS1, TLCD1, MED23, CHP1, CHRNA5, TMEM120A, KIAA2013, TUBGCP2, PGAP4, MAGED1, VKORC1L1, TMEM97, RIPK4, TMEM109, ATXN10, TMEM11, ATG9A, URB2, LTN1, CERS2, C1QBP, ATP5F1D, B3GAT3, INTS2, TRAM1, MGST3, TMBIM6, STX18, YIPF3, NDFIP2, IPO5, PRKDC, ST7, PTDSS2, PTPN1, RPN2, ABCB8, RANBP3, MT-ND1, THADA, DIPK2A, SLC25A3, MON2, FASTKD3, OS9, MIMS2, CERS5, ERAL1, BUB1, SLC38A10, NBAS, NCSTN, STT3A, SIMC1, BRAT1, TSR3, RNF139, ECPAS, TOP1, IPO9, ALDH5A1, TMEM223, CSE1L, ADAM9, SNX7, NDUFB10, STT3B, ABCB10, DENND11, MFSD11, MBOAT2, PAQR3, XPO7, SP1, SP3, ARFGEF2, HAX1, HEXB, ZNF146, SLC75A1, ZNF81, MFSD8, WNT10B, ABCC1, APP, DNAJC1, SLC39A10, UBXN8, CERS6, NUP205, SLC7A2, IPO8, XPOT, CIAO2B, FDPS, ELOVL4, THEM6, SLC35F2, ZWILCH, VDAC2, YIPF4, NUP133, CLPTM1L, LBR, ARL2BP, FIS1, GBA1, TMED5, VMP1, LEMD2, FIRRM, COG1, ARV1, CANX, CAV1, SOAT1, XPO1, SYNGR1, SLC25A4, AKAP8L, DNAJB12, TXNDC11, ZFPL1, TMEM120B, SLC25A13, M6PR, NAT14, NOP9, TM9SF2, SLC7A6, HS2ST1, COXFA4, CAMLG, SLC39A7, TECR, CLCN3, CAND2, TMEM41A, SLC5A3, COX18, TRAF7, CLPTM1, FADS3, TMEM41B, AGPAT2, RANBP6, INTS3, RAB3B, PEX19, APLP2, STAG2, PGRMC1, ZNG1B, DPAGT1, PEX3, ATP5PO, NDUFAF4, SLC20A1, ATP1B3, NUP107, TMCO1, NPC2, ABCD1, ATP5MG, TNPO1, ALG8, SLC26A6, SV2A, SLC39A6, TMEM231, RRP12, VDAC1, KDELR1, EXOC2, HLA-DQB1, SMIM7, ENDOD1, ATP2A2, DNAJB4, SFXN5, IGF2R, COG4, MICOS13, TM9SF1, IMMT, SLC37A4, TMEM33, GLMN, BIRC6, TIMELESS, TUBGCP4, HSD17B12, SLC25A17, ATP6AP2, NDUFA12, NUS1, MDN1, NUP85, SLC9D1, ARFGEF1, SLC35B2, DNAJC16, NRM, SGMS1, UQCRH, ATAD3A, MRS2, NCDN, FANCI, RHOT2, XPO5, NDUFA9, SPNS1, SEC62, TUBA1C, MTX2, SRPRB, TNPO3, ATP13A3, MT-CO2, HSD17B11, WFS1, PPP6R1, NDUFA7, MSMO1, MCU, OPA1, FAR2, HMGCR, LPCAT3, SLC25A33, SLC25A6, EFNB1, GALNT1, KNTC1, RHOT1, DCAF8, EDEM3, TMEM175, TSPO, DHRS7B, HSDL1, ULBP1, AMFR, SLC25A5, ERGIC1, SACM1L, ZNF664, TRIP13, ATP2B1, RFT1, IPO11, TP53I11, SLC7A1, BTAF1, GLA, AGPAT3, ATP5PD, CITED1, MT-ND4, RIMOC1, DNAJC11, ATP1B1, NDUFS2, PIGT, ORC4, LPCAT1, DDX20, FBXW9, TMEM43, FADS1, DOLK, TMED9, LRP4, SLC25A19, SERINC1, COX16, BPNT2, RARS2, LAMP2, PIGG, POMGNT1, QPCTL, NCAPG2, MAN2A2, SQSTM1, SLC35E1, PREB, SAAL1, TFB2M, ATP5F1E, ELOVL5, DHCR7, DGAT1, COG7, VDAC3, KPNB1, DIPK1B, ALDH3A2, ALG6, RINT1, TOMM22, MMS22L, SLC30A9, HEATR1, EMC3, LPGAT1, TRMT6, SLC2A1, EXOC7, TELO2, ERLEC1, OXA1L, BRF2, SLC29A2, SLC12A2, RFC3, DYM, SGPP1, TOMM40, GCDH, SLC1A5, ZW10, MTCH1, SLC19A2, XPO4, ATP5PB, CMTM4, YIF1A, PTPRS, TMEM87A

Column: media-6.xlsx-6-hCoV-229E_interactors-Unnamed_2
Genes (430): GUF1, ACOT9, VAPB, DCUN1D5, CHERP, APOE, MYBBP1A, DSC2, TRAF7, F2RL1, SLC6A15, WDR18, DIPK2A, RPS27A, TOR1AIP2, TTC13, GLB1L2, TFB2M, TMTC3, AGPAT2, DNAJC16, PSMD9, MAN1A1, IMMT, BTAF1, KTN1, MFN2, NCLN, ATP1B1, TMEM33, CHST11, CLSTN1, TTC28, MDN1, ATP13A1, USP24, ORMDL3, POLR2H, EDEM1, AMFR, ARL6IP6, RPL10A, NUS1, PJA2, RRP12, SLC46A1, PIGT, HSD17B12, NDUFB11, SNRPE, SLC25A17, SLC9D1, AAAS, CAND2, CCPG1, CHID1, ERLEC1, CHCHD3, ABCD1, CPVL, CHRNA5, TGFB1, ATP1B3, TOP1, DDX23, GPD2, B4GALT4, UQCRH, PON2, SMG8, SQSTM1, ENTPD6, MED23, ATP6AP1, ERLIN2, PLD6, LMAN2L, OS9, SERPINH1, GPX8, CPE, RLIM, CLGN, MCAT, EXOC5, B3GALT6, EMILIN3, TMX3, ZFAND2B, MGAT4B, VCP, PLOD1, GALNT2, CDIPT, PIGG, PACC1, PPT1, GCDH, EMILIN2, SIMC1, EXOC2, NR3C1, RMND1, TAP2, STK17B, PLOD2, EXT2, QPCTL, SUN1, MAP1B, ABCB10, TAOK2, TOMM22, ALG5, PIGM, COG6, NID1, GBF1, RNF5, LMAN1, RNF128, EXOC8, SPNS1, MPC2, MED12, POMT2, NOMO1, SLC25A22, SFXN1, CNNM3, TONSL, PCSK5, UGGT1, TTC17, PARN, SERINC1, TMEM106B, PLAT, MANF, POFUT2, TMED5, NAT14, SRPRB, VMA12, CRTAP, SLC7A11, TMEM9, STC2, DIPK1B, CLCN3, BCS1L, ITGAV, TMX2, MPV17L2, SFSWAP, RIPK4, LMAN2, TRIP13, BIRC6, XPR1, SLC75A1, SF3B1, ELOVL5, DNAJB2, NPC1, SLC35A4, ARMC6, STT3B, EMC3, NRM, GID8, CLPTM1, KIAA2013, PIGO, ERMP1, COG7, PPFIBP1, ALG8, BPNT2, RPN1, MSH6, RIC8A, BAG6, SKP2, SLC38A10, EIF5B, HSDL1, B3GAT3, CYC1, TLCD1, SLC25A13, CANX, SLC25A1, PIGS, CRELD1, ADAMTS1, MYCBP2, TARBP1, AHSG, UQCRQ, MRPL47, EDEM3, STEAP3, FAF2, SPCS2, UQCR10, ABHD12, ATF6, KIDINS220, ALDH5A1, NUP43, BAG2, MT-ND1, EPHX1, SLC25A33, ATP6AP2, USP30, ROBO1, TMEM231, NCSTN, CPSF2, PAQR3, DHRS7B, MCCC2, TEX264, HS2ST1, SLC27A4, TMEM126A, P4HA1, MAGT1, LAMB1, FKBP10, XXYLT1, MTCH1, EI24, CHPF, IGF2R, TAX1BP1, PREB, ZW10, IQGAP3, GLG1, EMC1, FAR1, DSC3, STAU1, RFC3, DDOST, ORC4, EMC10, TM9SF1, SLC25A6, ASIC1, HLA-DRB1, SLC25A11, SPCS3, CACHD1, EVI5L, SLC2A1, HNRNPR, CERS1, CDC20, MGAT2, GET1, FZD7, PIGK, WNT10B, AGPAT1, SLC20A1, PIK3R4, SFXN5, RXYLT1, EGFL7, PYCR2, CHPF2, THEM6, COCH, MAN2A2, ERLIN1, ALG3, OPA1, HERPUD1, RINT1, GANAB, SF3A1, ALG9, PSMD6, RPN2, PIGX, DNAJC3, DGCR2, GBA1, HYOU1, MGAT1, SYVN1, ST7, TOR1A, GAA, TRABD, CLPTM1L, ADCY3, RAB34, SLC44A5, CD70, MGST3, UGT8, EIF2B5, TMEM109, ARHGEF2, MAN2A1, TIMP3, COX16, ARFGEF1, TFRC, ALG12, LEMD2, PDK3, SUMF2, THRAP3, SLC41A2, FAM3A, TMED9, SLC5A3, SIDT2, SLC25A5, NDUFB10, FOXRED2, APLP2, NAGLU, FBXW9, GLMN, AUP1, FAM91A1, ABCB8, SLC39A6, RNF139, KIF11, ITM2C, STRN3, SLC1A4, FAR2, SGCB, POMT1, YME1L1, ATM, SLC25A10, C1GALT1, SLC25A24, HLA-DPB1, HEXB, NR2F1, SLC25A19, MTCH2, SLC1A5, HLA-E, P4HA2, TCF25, CCDC22, NBAS, SLIT2, CTSD, TMEM87A, ERGIC1, SUN2, PSMB2, ENTPD7, ENPP1, CPD, NOP9, AGPAT3, RBM25, SRD5A3, ERGIC2, TMEM181, COX15, ITGB1, WFS1, GLA, C1GALT1C1, PSMC4, NUP35, MICOS13, LSR, FASTKD3, BCL2L12, GPC4, FZD2, MOGS, PEX3, TCTN3, ATP5PF, PIGU, ACSL1, NPLOC4, HS6ST2, TARS2, TMEM41B, PIK3C3, PWP1, MTOR, DNAJB1, CCN1, RB1CC1, SLC7A2, GPAA1, NDUFB8, PGAP4, RDX, IVNS1ABP, APH1A, PTPN1, TXNDC11, REEP5, DNAJC11, B4GALT7, PPP6R3, DHX15, DERL3, FUT8, POFUT1, TMEM39B, WRNIP1, NEU1, WDR75, NDUFAF4, SAMM50, GUSB, TOM1, HCCS, LRP4

Column: media-6.xlsx-7-Overlap_HighConfidence-SARS-CoV-2
Genes (68): ATP2A2, TECR, SLC39A7, REEP5, SYS1, PHB2, APH1A, ARV1, PHB1, RHBDD2, TRAM1, SLC44A5, CERS6, HLA-DQB1, CERS1, STT3A, RNF5, SURF4, SLC7A5, FADS3, CHRNA5, MT-ND1, VKORC1, YIPF3, WFS1, TMEM147, AUP1, DERL1, SLC39A14, TMEM231, ATP5MC3, ALG8, GPX8, TSPO, TMEM109, VDAC2, TMEM208, PTDSS1, MFSD11, NCSTN, ZNF217, SLC39A6, VKORC1L1, TTC14, DPAGT1, CANX, TMEM184B, SLC23A2, PTDSS2, DOCK4, YIPF4, COL18A1, DHCR7, F2RL1, KDELR3, CMTM4, DERL3, TMEM33, SLC39A10, RFT1, EI24, SYNGR1, KDELR1, TLCD3A, SEC61A1, ALG3, MBTPS2, ERLIN1

Column: media-6.xlsx-7-Overlap_HighConfidence-SARS-CoV-1
Genes (62): SPINT2, APH1A, PGAP4, RIPK4, SQSTM1, SLC25A17, STC2, AGPAT2, SLC75A1, RNF5, SLC39A6, SYVN1, DERL3, TMEM109, CCPG1, TOR1A, ATP1B1, GALNT1, TMEM33, PIGG, RNF128, PIGT, ELOVL5, TMEM181, NCSTN, HLA-DQB1, M6PR, KDELR3, PIGU, CDC50A, TCTN3, C1GALT1C1, NRM, CD70, THEM6, CLPTM1L, COX16, PLD3, VMA12, UGT8, ALG8, WFS1, SYS1, YIF1A, SLC25A1, MSMO1, ADAMTS1, IFNGR1, YIPF4, CERS6, TMEM106B, STT3B, CHPF, SLC35E1, HS6ST2, FZD7, WNT10B, TMEM231, CHID1, CHRNA5, KDELR1, CERS1

Column: media-6.xlsx-7-Overlap_HighConfidence-MERS-CoV
Genes (46): CANX, APH1A, SAMM50, WFS1, POMT1, TMEM208, CERS1, SF3B1, MSMO1, SLC75A1, AAAS, LAPTM4A, PIGG, MAN2A2, MT-CO2, IVNS1ABP, ERLEC1, LTV1, ABCB8, ATP13A1, PIGT, PIGU, SLC39A6, SYVN1, THEM6, APOB, CLGN, TMEM181, BIRC6, CAND2, VMA12, LMBR1, SLC25A1, RNF139, RNF128, COG6, DERL3, TMEM33, SLC39A10, WNT10B, SEL1L, PTPN1, OS9, ALG8, GLMN, TOP1

Column: media-6.xlsx-7-Overlap_HighConfidence-hCoV-OC43
Genes (49): VMA12, PEX3, COG6, ALG3, PTDSS2, COG7, TMEM109, SLC25A1, ORC4, ELOVL5, AGPAT2, ATP5PB, COG1, SLC39A6, PEX19, ATG9A, ALG8, XPO4, KDELR3, YIPF4, TAF10, PIGG, CERS6, PTPRS, KDELR1, PIGU, ATP5F1E, APOB, DERL3, MGST3, DOLK, SLC2A1, ERLEC1, ATP5MC3, TNPO1, TMEM33, SYS1, ATP5PO, ATP5PD, TMEM181, THEM6, CERS1, VKORC1L1, CERS5, SLC75A1, MSMO1, TMEM231, SLC35F2, VDAC2

Column: media-6.xlsx-7-Overlap_HighConfidence-hCoV-229E
Genes (72): MAP1B, MGAT2, TOR1A, SLC9D1, DIPK1B, PSMD9, DNAJB1, UGT8, MGAT1, ADAMTS1, FZD7, CHPF2, BCS1L, NAT14, DNAJC16, SQSTM1, CLGN, GLA, STRN3, AAAS, CHERP, SLC35A4, IVNS1ABP, PEX3, GBA1, C1GALT1, DIPK2A, TTC17, TXNDC11, C1GALT1C1, NCSTN, SLC25A1, EMC3, NPLOC4, SLIT2, APLP2, BAG2, PIGU, CCDC22, LRP4, SF3B1, CHRNA5, CCPG1, GALNT2, STC2, SLC39A6, RNF128, GUSB, EDEM1, WNT10B, TMEM231, CHPF, NDUFB8, TCTN3, HS6ST2, XPR1, TMEM126A, PIGT, EXT2, CHID1, REEP5, TOP1, MCAT, VMA12, TMEM109, WRNIP1, RIPK4, LMAN1, SYVN1, CLPTM1L, STT3B, CRTAP

Column: media-6.xlsx-7-Overlap_HighConfidence-Unique
Genes (193): COG1, ATP5PB, NCSTN, GLMN, NDUFB8, CERS6, IFNGR1, APLP2, HS6ST2, ARV1, DOLK, XPR1, STT3A, SEC61A1, SAMM50, HM13, EI24, HLA-DQB1, GPX8, CLGN, SLC39A14, COG7, COG6, PLD3, SURF4, DIPK1B, TECR, MGST3, OS9, PTDSS1, SYVN1, RFT1, ZNF217, MCAT, PTPRS, COX16, ABCB8, SYS1, TTC17, IVNS1ABP, SQSTM1, CERS1, RNF139, FADS3, ATP5F1E, MGAT2, VDAC2, LAPTM4A, CMTM4, ERLIN1, THEM6, MAP1B, COL18A1, BAG2, FZD7, TXNDC11, MAN2A2, WFS1, BCS1L, TNPO1, VKORC1, WNT10B, ALG8, STC2, ATP5MC3, PIGG, SLC25A17, EDEM1, YIF1A, SF3B1, REEP5, M6PR, ERLEC1, TRAM1, PSMD9, DNAJB1, CAND2, GLA, TMEM126A, TOR1A, DERL3, PIGU, XPO4, F2RL1, CDC50A, TTC14, PTDSS2, AGPAT2, AUP1, DIPK2A, PGAP4, YIPF4, WRNIP1, NRM, SLC35A4, ALG3, DPAGT1, GALNT2, LMAN1, SLC23A2, TMEM147, PIGT, MSMO1, GBA1, TMEM184B, SEL1L, CHPF2, NPLOC4, TMEM33, APOB, LRP4, TMEM106B, SLIT2, PHB2, SLC39A6, PEX19, CHPF, SLC44A5, ORC4, CCPG1, CRTAP, MBTPS2, KDELR1, SLC39A7, AAAS, CHERP, ELOVL5, EMC3, SLC9D1, DNAJC16, DHCR7, RIPK4, GUSB, NAT14, DERL1, RNF128, ATP5PD, KDELR3, ATG9A, STT3B, SLC25A1, CD70, CERS5, PEX3, CHID1, EXT2, STRN3, SYNGR1, RNF5, ATP2A2, ADAMTS1, C1GALT1, GALNT1, CLPTM1L, SLC7A5, CHRNA5, MGAT1, SLC2A1, TCTN3, TLCD3A, SLC39A10, VKORC1L1, TMEM231, SLC75A1, MT-ND1, ATP1B1, TAF10, ATP13A1, POMT1, CCDC22, PHB1, TMEM181, MFSD11, SLC35E1, TSPO, APH1A, C1GALT1C1, SLC35F2, CANX, BIRC6, LTV1, TOP1, RHBDD2, TMEM109, PTPN1, YIPF3, ATP5PO, UGT8, MT-CO2, TMEM208, DOCK4, LMBR1, SPINT2

Column: media-4.xlsx-2-SARS-CoV-2_interactors-Unnamed_2
Genes (62): MBOAT2, DHRS13, FASTKD2, GPX8, ZNRD2, ERLIN2, SYNGR2, STT3B, ATF6, STK11IP, USP33, GEMIN7, PLG, CERS2, ANTXR2, CYP51A1, VKORC1, ICMT, ARAF, SLC43A1, ITPR1, ANO5, CHCHD3, IMMT, FBXO9, BAG6, FLT1, DNAJC11, TMX1, RPS27, KDM6A, MPV17L2, TELO2, ANKRD50, SRPRB, CMTM3, DYNC2LI1, ALG5, FZD7, BAG2, LRRC7, WLS, SEC61A2, CANX, MAVS, CISD3, SLC27A4, NOC4L, CDCA2, HM13, CERS1, KDSR, ADAM9, ITM2B, RNF185, SNTB2, RDH10, SLC25A6, RAF1, SEC61A1, SLC39A7, SLC33A2

Column: media-4.xlsx-3-SARS-CoV-1_interactors-Unnamed_2
Genes (74): USP33, GPX8, ANTXR2, PTDSS1, KDSR, CD63, KIF1A, CLK3, PLG, CD151, MMS22L, LMAN2L, CERS2, BAG6, CANX, CCN1, DYNC2LI1, STT3B, ROCK2, ADAM9, PLIN2, JUN, BAG2, LMAN2, SLC39A7, CMSS1, FADS1, ANO5, CLPTM1L, SLC38A1, SRPRB, H1-2, ADAM17, NTHL1, ANKRD50, KDM6A, WLS, LRRC7, MAGT1, ZNRD2, GET4, DGKE, H1-3, FZD7, ALG3, RNF185, PRKRA, ELMOD2, BTN2A2, POMT2, ATF6, HM13, AP5B1, RPN1, CERS1, MPV17L2, TMX1, AFG3L2, RNF5, RDH10, VKORC1, SLC35F5, SCD, FIBP, WDR76, RAB10, CYP51A1, MBTPS2, ADAM10, MARCHF6, PKD2, PGRMC1, PIGS, FAR1

Column: media-4.xlsx-4-MERS-CoV_interactors-Unnamed_2
Genes (157): YTHDC2, BOP1, MSI1, SSH1, UTP15, PPP1CC, WDR3, CAD, ZDHHC5, NUMA1, ADPGK, ARHGAP11A, STEEP1, RBM15, MAEA, TMOD2, HEATR5B, NOL6, GON4L, DDX51, TUBA4A, TOLLIP, CLK3, HEATR1, MYO5B, KIF7, UTP14A, FLII, TMOD1, MAGED1, ZNF638, RPL21, SRM, DOCK7, DHX33, ADAR, GLYR1, RRP12, PCSK6, RBM34, ZMYM3, POTEJ, HLTF, PLG, TMEM165, SEC16A, CERS1, MCM3AP, KCTD10, AGPAT5, RTN3, EXOC7, GNL2, LZTS2, SLC25A1, FXR2, DNA2, WDR36, CEBPZ, TMEM184B, ADAM9, NCAPG2, BAZ1A, MRPS18B, NOC2L, TOM1L2, DDX52, NOP14, PGRMC1, LIMA1, WDR5, WDR43, PLRG1, EEPD1, CERS6, RIC8A, DOLK, PPP1CA, NKRF, DDX56, HERC5, NOC3L, PTPN13, SRPRB, TAOK2, ARHGAP21, GOLIM4, MYO5C, DCAF13, CERS2, TRRAP, UBE2Q1, DDX10, DDX24, MAP7D1, KDM6A, NOL9, RPP30, GSN, RPL5, NOL10, ECD, WDR1, DDX47, DBN1, PTGES3, MACF1, ITPRID2, POLRMT, IFT122, TCOF1, AP2B1, WLS, HERC2, ELOVL5, WDR6, CCPG1, TRAM1, SLC35B2, EFR3A, RRS1, RAI14, ITPR2, AGPAT3, ANKRD50, RPS23, UTP20, ZNHIT3, WDR75, LRRC7, SLC25A3, DYNC1LI1, DHX30, NOP56, DNTTIP2, MRPL3, BMS1, SVIL, ACTN1, URB1, RPL23, MOV10, POLR1G, GNL3, MFGE8, PDCD11, LRCH3, SLC39A7, CEP55, YAP1, MYO1E, TMEM147, RRP1B, TMOD3, COXFA4, DKC1, AKAP17A

Column: media-4.xlsx-5-hCoV-OC43_interactors-Unnamed_2
Genes (51): CERS1, PRKRA, ATP1A1, WLS, SLC39A7, TELO2, PTDSS1, FZD7, ABCD3, ADAM9, ALG3, HTT, BAG2, ZFP62, KDSR, ATP2A2, STT3B, DHRS13, RNF185, RAF1, PEX19, H1-3, DENND11, TUBB2A, TUBGCP3, ATF6, LRRC7, SEC61A1, STOM, TMED1, TUBB2B, TMEM160, H1-2, GPX8, GEMIN7, MMS22L, POMT2, PPP6R1, USP33, MAGT1, KDELR2, VKORC1, FAR1, HM13, VDAC2, ERLIN2, SLC39A14, RNF5, SLC25A17, RCN2, ATG9A

Column: media-4.xlsx-6-hCoV-229E_interactors-Unnamed_2
Genes (154): TMPO, USP9X, ARFGEF1, SFXN4, HS2ST1, PEX19, STT3B, STT3A, MT-CO2, TMEM160, ATP5PD, SDAD1, RNF5, TMCO1, STAG2, SEC61B, ICMT, ERLIN2, HMOX2, HEATR1, CHID1, TNPO2, ATP1A1, EXOC2, DNAJC1, XPO4, EIF2B5, BIRC6, ARAF, VDAC3, PIGO, SAMM50, VDAC2, ANAPC7, SLC25A3, RNF213, SYVN1, SMC2, TBC1D9B, MARCHF6, SLC25A6, GEMIN5, ATP13A3, IPO9, MBOAT2, CSE1L, NCAPH2, TTC27, PARL, COG2, RINT1, MCL1, PTDSS2, XPO5, KPNA2, FZD7, SLC38A1, VPS53, RPN1, CMTM3, ITPR2, XPO1, XPOT, UBIAD1, UBE2Q1, COG6, BAG2, HBB, TUBB, LRRC7, C19orf25, TBC1D15, CAND2, SLC39A7, NUP188, SGPL1, IPO8, ATM, EXOC4, IMMT, HEATR3, EXOC5, WLS, COG5, COG7, ATP1B1, PTDSS1, NDUFS7, NUP160, CXCR4, MON2, RAB3B, LBR, HOOK2, GEMIN7, SLC39A14, PPP6R1, KPNB1, PIGG, ELP3, ITM2C, MTX2, SRPRB, CYC1, FANCD2, TNPO1, SLC35B2, SLC25A1, HYOU1, SQSTM1, IPO11, FEM1B, TELO2, NUP205, ATP2A2, DSC3, IPO5, ADPGK, NUP85, RNF185, HS6ST2, LTN1, IPO4, NCAPG2, DDX20, ARFGEF2, GEMIN4, ATP5F1C, NOD1, VKORC1, IPO7, COG8, HTT, DCUN1D5, TUBA1A, OXA1L, PLIN2, TTK, CAND1, RANBP6, TTYH3, CKAP4, DERL2, ATR, COG1, ERLIN1, SAAL1, NDFIP1, GEMIN6, COPA, PRKDC, GPX8, SLC25A5, TMEM184B

Column: media-4.xlsx-7-Overlap_HighConfidence-SARS-CoV-2
Genes (9): SRPRB, FZD7, LRRC7, BAG2, KDM6A, RNF185, SYNGR2, CANX, CERS1

Column: media-4.xlsx-7-Overlap_HighConfidence-SARS-CoV-1
Genes (21): CD151, GET4, FZD7, CERS1, ANKRD50, WLS, BAG6, LRRC7, RNF185, CANX, PLG, LMAN2L, VKORC1, CYP51A1, SRPRB, ALG3, MBTPS2, ANTXR2, BAG2, RNF5, STT3B

Column: media-4.xlsx-7-Overlap_HighConfidence-MERS-CoV
Genes (33): YAP1, LIMA1, ITPR2, PPP1CA, TOM1L2, NUMA1, DOCK7, LRCH3, ADAM9, CLK3, PGRMC1, TMOD3, RBM34, NOL10, STEEP1, URB1, SVIL, ANKRD50, NOL9, DDX51, PTPN13, TMEM147, GSN, MAP7D1, ACTN1, PDCD11, WDR36, TMOD1, UTP14A, MYO5C, MFGE8, ARHGAP11A, MYO1E

Column: media-4.xlsx-7-Overlap_HighConfidence-hCoV-OC43
Genes (10): FZD7, GEMIN7, BAG2, KDSR, SLC25A17, SLC39A7, LRRC7, RNF185, HTT, ALG3

Column: media-4.xlsx-7-Overlap_HighConfidence-hCoV-229E
Genes (32): IPO5, HEATR3, NCAPH2, TNPO2, KPNB1, IPO8, IPO11, RNF5, SAAL1, SLC25A5, GEMIN7, LRRC7, SLC39A7, RNF185, COG1, IPO7, ERLIN2, SYVN1, VDAC2, MON2, TTYH3, ATR, SLC39A14, ERLIN1, COG6, ATP2A2, TMEM184B, STAG2, TNPO1, COG2, SLC25A6, COG5

Column: media-4.xlsx-7-Overlap_HighConfidence-Unique
Genes (87): DDX51, DOCK7, STAG2, TNPO1, ERLIN2, CANX, SLC39A14, COG5, CYP51A1, YAP1, STT3B, COG1, MYO5C, LMAN2L, HTT, TMEM184B, ATR, STEEP1, VDAC2, SYNGR2, UTP14A, COG6, IPO5, NCAPH2, MBTPS2, ANKRD50, CLK3, SLC25A17, MYO1E, SLC25A5, TNPO2, ANTXR2, MON2, NOL9, PLG, RNF185, HEATR3, VKORC1, SYVN1, IPO8, NUMA1, ATP2A2, MFGE8, SVIL, TTYH3, NOL10, ADAM9, COG2, TOM1L2, TMOD1, IPO11, ALG3, MAP7D1, WLS, KPNB1, PDCD11, SLC39A7, LRCH3, IPO7, RBM34, ITPR2, SRPRB, GEMIN7, CERS1, GET4, CD151, TMOD3, GSN, SLC25A6, ERLIN1, LIMA1, KDSR, PTPN13, RNF5, WDR36, ACTN1, TMEM147, FZD7, BAG6, LRRC7, PGRMC1, URB1, PPP1CA, KDM6A, ARHGAP11A, SAAL1, BAG2

Column: media-8.xlsx-2-UPR_sorted-Unnamed_53
Genes (19): HSPA5, STARD4, DNAJB11, MANF, TMEM50B, CRELD2, MIS12, CALR, PLEKHA6, HSD17B7, SELENOK, SEL1L, SLFN11, HYOU1, HERPUD1, PDIA6, SLC39A14, UGDH, PDIA4

Column: media-8.xlsx-2-UPR_sorted-Unnamed_54
Genes (17): FICD, SRPRB, PDIA5, LMAN1, STT3A, HSPA13, SSR3, MBNL2, DNAJC10, SSR1, DERL2, UFM1, SRP19, OSTC, EDEM2, PLPP5, DNAJB9

Column: media-8.xlsx-2-UPR_sorted-Unnamed_55
Genes (19): ATF4, CBX4, ATF6, TRIB3, CEBPB, PON2, PPP1R15A, ATF3, YARS1, MTHFR, WARS1, GADD45A, DDIT3, ASNS, ABCF2, LMO4, CARS1, DDIT4, SLC1A4

Column: media-8.xlsx-2-UPR_sorted-Unnamed_56
Genes (15): BAG3, CRYAB, RGS2, HSPA4L, HBA2, GADD45B, HSPH1, SERPINH1, DNAJB1, HSPA1A, HSPB1, IER5, DNAJB4, HSPA1B, HSP90AA1
